Source: Rummagene, which extracts columns of genes from supplementary tables. Genes are given as human symbols even where the study used another organism, and not in the table's order.

Genes (538): A2M, ABCB1, ABHD17C, ABI3, ABO, ACAP1, ACKR2, ACOX2, ACP5, ACSL5, ACSS3, ACY3, ADA, ADAM19, ADAMDEC1, ADAMTS9, ADAP2, ADCY7, ADGRE2, ADGRG5, ADGRL1, ADRA2A, ADSS1, ADTRP, AGAP2, AIF1, AIM2, ALDH5A1, ALOX15, ALOX5AP, ANO1, ANXA6, AOAH, APBA2, APBB1IP, APOE, APOL6, ARHGAP15, ARHGAP25, ARHGAP40, ARHGAP9, ASB2, ASF1A, ATG16L1, ATL1, B2M, B3GNT6, BANK1, BCL11B, BCL2A1, BMP8A, BTN3A1, BTN3A2, BTN3A3, C1QA, C1QB, C1QC, C1orf141, C2, C2orf72, C3, C3AR1, C3orf70, CACHD1, CALHM2, CAMK4, CANT1, CAPN14, CASP1, CBX3, CCDC112, CCK, CCL26, CCL4, CCL4L2, CCL5, CCR1, CCR5, CD101, CD14, CD163, CD2, CD226, CD244, CD247, CD300A, CD37, CD3D, CD3E, CD3G, CD44, CD48, CD5, CD52, CD53, CD6, CD68, CD7, CD84, CD86, CD8A, CD8B, CD93, CD96, CDC42EP2, CDH26, CDK11A, CELF2, CEP72, CHDH, CIITA, CISH, CLCA1, CLDN8, CLEC2D, CMIP, CMKLR1, CMYA5, CORO1A, COTL1, COX7A1, CPA3, CRTAM, CSF1R, CSF2RB, CSF3R, CST1, CST2, CST7, CTSC, CTSL, CTSO, CTSW, CX3CR1, CXCR1, CXCR6, CYP2E1, CYP39A1, CYRIA, CYTH4, CYTIP, DDIT4L, DDX1, DECR1, DENND1C, DGKD, DHX35, DHX57, DNAJC12, DOCK10, DOCK2, DOK1, DOK2, DOK3, DPP4, DQX1, DSE, DUOX2, DUOXA2, ECM2, EDIL3, ELMO1, ELOVL5, ENC1, ENG, ENTPD1, ENTPD6, EPDR1, EPHA4, EPHB2, ESD, ETS1, EVI2A, EVI2B, FAM20A, FAM78A, FASLG, FBXL7, FCER1G, FCGR1A, FCGR2A, FCGR2C, FCGR3A, FCGR3B, FCHO1, FCRL6, FERMT3, FETUB, FEZF1, FGD2, FGF11, FGL2, FGR, FLI1, FMNL1, FMNL3, FNDC4, FOLR2, FPR1, FPR3, FYB1, G0S2, GABRB3, GALNT10, GALNT17, GALNT18, GAMT, GBP2, GBP4, GBP5, GCNT2, GCNT3, GCNT4, GCSH, GFI1, GGTA1, GIMAP2, GIMAP4, GIMAP5, GIMAP6, GIMAP7, GIMAP8, GMFG, GNG2, GNGT2, GOLGA8B, GPR132, GPR153, GPR171, GPR18, GPR65, GPR68, GPRIN3, GRAP2, GRK5, GSN, GSTA1, GSTO2, GYPC, GZMA, GZMB, GZMH, GZMM, HAS3, HAVCR2, HCK, HCST, HDC, HGD, HIC1, HID1, HK2, HLA-DMA, HLA-DMB, HLA-DOA, HLA-DPA1, HLA-DPB1, HLA-DQA1, HLA-DQB1, HLA-DQB2, HLA-DRA, HLA-DRB1, HNRNPLL, HPDL, HS3ST4, HS3ST6, IFI30, IGSF6, IKZF1, IKZF3, IL10RA, IL12RB1, IL17RB, IL18R1, IL18RAP, IL21R, IL2RB, IL32, IL33R, IL4I1, INPP5D, IRF8, ITGA1, ITGA4, ITGAE, ITGAL, ITGAX, ITGB2, ITGB7, ITK, ITLN1, JAK3, KCNA3, KCNJ16, KCNJ5, KIAA0513, KLHDC7B, KLRB1, KLRC1, KLRC2, KLRC3, KLRC4, KLRD1, KLRK1, LAIR1, LAPTM5, LAT2, LBX2, LCK, LCP1, LCP2, LGI1, LILRB2, LILRB4, LIMD2, LPXN, LRRC25, LRRC31, LRRC8C, LST1, LTB, LY86, LY9, LYN, LYSMD2, LZTFL1, MAF, MAN1A1, MAP3K14, MAP4K1, MCOLN2, MCTP1, MDFI, MDFIC, MEF2C, MFNG, MGAT4A, MNDA, MOCS1, MPEG1, MS4A1, MS4A4A, MS4A6A, MS4A7, MSR1, MYO1C, MYO1F, MYO1G, MYO7A, NAMPT, NCF1, NCF4, NCKAP1L, NEDD9, NGRN, NKG7, NLGN2, NLRC3, NMUR1, NPDC1, NPTXR, NRXN3, NT5DC2, NTRK2, OLFML3, OTULINL, P2RX7, P2RY6, PADI3, PAG1, PALD1, PAPSS2, PARP15, PARVG, PCSK6, PDCD1, PDE4B, PDHB, PDIA5, PDPR, PDZK1IP1, PECAM1, PHLDB2, PIK3AP1, PIK3CG, PIK3R5, PIK3R6, PLD4, PLEK, PLEKHN1, PLEKHO1, PLXND1, PMP22, POMC, POSTN, POU2AF2, PPP1R18, PRCP, PRDX6, PREX1, PRF1, PRKCQ, PROCR, PRODH, PSMB8, PSMB9, PSTPIP1, PTGS1, PTPN22, PTPN7, PTPRC, PTPRCAP, PVRIG, PXDN, PYHIN1, RAB8B, RAC2, RASA4, RASA4B, RASAL3, RASSF2, RCSD1, RHOF, RNASE6, RND2, RNF150, RPH3AL, RTN4R, RUNX3, RUSC1, SAMD9L, SAMHD1, SAPCD2, SCGB3A1, SCIMP, SCML4, SDS, SEC14L3, SELL, SEMA3E, SEMA7A, SERPINB9, SERPINF2, SFMBT2, SGPP1, SH2D2A, SH2D3C, SHC2, SIDT1, SIGLEC10, SIRPG, SIT1, SLA, SLA2, SLAMF1, SLAMF6, SLAMF7, SLAMF8, SLC18A2, SLC18B1, SLC24A3, SLC26A4, SLC2A3, SLC39A4, SLC40A1, SLC45A4, SLC5A5, SLC7A1, SLC8A1, SLC9A3, SLC9B2, SLCO2B1, SLFN12L, SMTN, SNTG2, SNW1, SNX10, SNX20, SP140, SPDEF, SPESP1, SPI1, SPN, SRGN, SSPN, ST6GAL1, ST8SIA4, STAB1, STAT1, STAT4, SUMO2, SYT8, TAGAP, TARP, TBC1D10C, TBXAS1, TFF3, TGFBI, THEMIS, THEMIS2, TIGIT, TIPE2, TLCD3A, TLR10, TM6SF1, TMC8, TMEM14A, TMEM176B, TMEM184B, TMEM71, TNFRSF1B, TNFRSF6B, TNFSF13B, TNFSF14, TOX, TPSAB1, TPSB2, TRAF1, TRAF3IP3, TRAK1, TRAM1L1, TRPM2, TRPV2, TRPV6, TTC27, TYROBP, UBASH3A, UNC13D, UPK1B, VASH1, VWF, WDFY4, WIPF1, ZAP70, ZDHHC7, ZEB2, ZG16B, ZNF467
Column: media-2.xlsx-Sheet1-gene
Caption: each gene, finding that expression of 239 genes is significantly better predicted by PrediXcan (**Table S1**)

Genes (187): ABHD12B, ABLIM3, ACOT1, ACSM1, ADAM32, AFAP1L1, AKR1B15, AMIGO1, AMTN, ANKDD1A, APIP, ARL16, ATP6V0E2, B3GALT5, BKGD, BPGM, BPIFA1, C19orf33, C4orf33, CAPN2, CCZ1, CCZ1B, CHMP4C, CHP2, CHURC1, CHURC1-FNTB, CLEC12A, CLTCL1, CNTN1, COPG2, COX7A2L, CPNE1, CPSF1, CWF19L1, CYBRD1, CYP2B6, CYP4B1, CYP4F11, DCST2, DDTL, DDX11, DEMA1, DGCR6, DNLZ, DNM1, ECHDC3, EMC9, ERAP2, ERV3-1, EXOSC6, FAHD1, FAM153A, FN3KRP, FSTL1, FUT2, GATM, GBP3, GGT1, GGT7, GLO1, GNAL, GNPNAT1, GPX7, GSTM1, GSTM4, GSTT1, GSTT2, GSTT2B, GULP1, HAUS4, HEATR4, HLA-DRB5, HORMAD1, HSD3B7, IFI27L2, ITGB3BP, KBTBD11, KCNS3, KRT24, KRT39, KRT40, LDHC, LGALS7, LGALS9B, LKAAEAR1, LRATD1, LRRC37A, LRRC37A2, LRRC75B, MAB21L4, MASTL, MED12L, MFAP3L, MFGE8, MMP1, MOCOS, MRI1, MRPL21, MSMB, MXRA7, MZT2A, NARS2, NBPF3, NFASC, NFE2L3, NMRK1, NOM1, NOMO3, NQO2, NTPCR, NUDT2, OCEL1, PCDH20, PILRA, PILRB, PLOD2, POLR2J2, POMZP3, PPIL3, PSCA, PSMG1, PTAFR, PTGR1, PTN, PYGL, PYROXD1, PYROXD2, RASIP1, RGS17, RPL17-C18orf32, RPS26, S100A13, SCPEP1, SERHL2, SERPINE1, SETD9, SFXN4, SH3BP5, SH3YL1, SIRAL2, SLC16A14, SLC16A4, SLC1A1, SLC22A16, SLC28A2, SLC44A5, SMIM10L1, SMIM31, SMPDL3B, SORD, SPATA20, SPATC1L, SPSB2, SPTBN5, ST3GAL3, STEAP1, STEAP2, SYNM, TAF4B, TAS2R43, THEM4, THNSL2, TMEM204, TMEM220, TMEM38B, TMTC1, TRIB3, TSPAN15, TSPAN33, TTC38, TUBB2B, TYW1B, UGT2B7, UMAD1, VAV2, VWDE, WDR18, WFDC3, XXYLT1, ZFAND2A, ZNF100, ZNF117, ZNF155, ZNF215, ZNF266, ZNF880, ZNG1A
Column: media-3.xlsx-Sheet1-gene
Caption: PrediXcan (Table S1), while that of 561 genes is significantly better predicted by Methyl-TWAS (**Table S2**)

Paper: PMC10680683
